Paper: PMC8140133 (part 3 of 3)
Source: Rummagene, which extracts columns of genes from supplementary tables. Genes are given as human symbols even where the study used another organism, and not in the table's order.

Column: 41467_2021_23327_MOESM7_ESM.xlsx-control-vs-DDR-Gene_name
Caption: (BAF) and the Polybromo-associated BAF (PBAF) complexes, like SMARCA4 (BRG1), SMARCC1 (BAF155), or ACTL6A (BAF5**3**)  Supplementary Data 3
Genes (1186): ABCA8, ABCB1, ABCG4, ABHD15, ABHD17A, ABLIM3, ACBD6, ACSL6, ACSM4, ACTA1, ACTC1, ACTL8, ACTN2, ACVRL1, ADAD2, ADAM11, ADAM33, ADAMTS13, ADAMTS5, ADAMTSL4, ADCK5, ADCY6, ADGRB1, ADGRB3, ADGRE1, ADGRG1, ADGRG5, ADGRL4, ADM5, ADRA2A, ADRB1, AGBL2, AGMO, AHRR, AHSG, AIFM3, AIM2, AIPL1, AKAP14, AKAP19, AKR1B15, AKR7A3, ALG10, ALG10B, ALOX12, ALS2CL, AMBP, AMER2, AMIGO1, AMZ1, ANGPT2, ANKAR, ANKMY1, ANKRD31, ANKRD45, ANKS1B, ANO2, ANO9, ANPEP, ANXA1, ANXA3, APOBEC3H, APOL1, APOLD1, AQP11, AQP4, AQP5, ARHGAP17, ARHGAP24, ARHGAP25, ARHGAP8, ARHGDIG, ARHGEF15, ARHGEF28, ARHGEF33, ARL9, ARMC2, ARRDC4, ARSA, ARSG, ART3, ASCL1, ASCL2, ASPG, ASPRV1, ASXL3, ATOH8, ATP10B, ATP12A, ATP1A4, ATP2B3, ATP5MGL, ATP6V1C2, B3GNT3, BARX1, BARX2, BCAS1, BCL11A, BEST1, BGN, BHMT2, BICC1, BIRC3, BMI1, BMP1, BMP2, BMP6, BNIP3, BSND, BTBD8, BTN1A1, BTNL9, C10orf143, C11orf65, C12orf56, C12orf60, C14orf39, C16orf46, C16orf78, C16orf86, C16orf89, C16orf95, C16orf96, C1QL2, C1QTNF1, C1QTNF12, C1QTNF2, C1QTNF4, C1QTNF6, C1orf167, C22orf15, C2CD4B, C2orf42, C2orf92, C4orf51, C5AR1, C6orf141, C6orf163, C6orf52, C7orf57, C8orf34, C8orf48, CA7, CABP4, CACNA1B, CACNA1C, CACNA1D, CACNA1E, CALCA, CALD1, CALHM5, CALML4, CAMK2B, CAPN13, CAPS2, CARD6, CARF, CARMIL3, CASKIN1, CATSPERB, CAV1, CCDC142, CCDC146, CCDC148, CCDC159, CCDC63, CCDC74B, CCL25, CCN3, CCN5, CCNI2, CCNP, CCR10, CD101, CD164L2, CD300A, CD3D, CD4, CD53, CD8A, CD8B, CDH11, CDH15, CDH2, CDH26, CDHR3, CDK20, CDK5R2, CDKL3, CDKN2A, CDNF, CEACAM19, CEL, CELF3, CER1, CERCAM, CFAP119, CFAP221, CFAP57, CFAP58, CFAP70, CFAP74, CFTR, CHADL, CHKB, CHRD, CHRNB4, CIMAP1D, CKMT2, CLCN2, CLCNKB, CLDN3, CLDN5, CLEC4D, CLIC2, CLIC6, CLRN1, CLVS2, CNEP1R1, CNGA1, CNTFR, CNTN2, CNTNAP1, CNTNAP3, COL16A1, COL28A1, COL4A4, COL9A2, CORO1A, CORO2B, CORO6, COX6B2, CPA6, CPEB2, CPLANE2, CPNE4, CPNE5, CPQ, CRACD, CRACR2A, CREB3L3, CREG2, CRPPA, CRYBB2, CRYGB, CSAD, CSDC2, CSF1, CSRP3, CSTA, CTSK, CTSO, CUL9, CUZD1, CXorf58, CYP19A1, CYP27B1, CYP27C1, CYP2E1, CYP46A1, CYP7B1, CYTL1, DACH2, DAND5, DAW1, DBF4B, DCAF4L1, DCD, DCDC2, DCLK3, DDIT3, DEFB118, DEGS2, DEPP1, DES, DGKB, DHDH, DHRS4, DIABLO, DIO3, DLGAP2, DLK2, DLST, DLX4, DMPK, DMRTB1, DMTN, DNAH2, DNAH8, DNAI3, DNAI7, DNHD1, DOCK10, DOK3, DPEP1, DPP4, DRC10, DSCAM, DSCAML1, DUOX1, DYDC1, DYRK3, EBI3, EDN3, EFCAB13, EFCAB6, EFR3B, EGR1, EGR2, EHBP1L1, EID3, EIF2S3B, EIF4E1B, ELAPOR1, ELFN2, ELMO1, ELMOD1, EMCN, EME2, EMX1, ENG, ENOX1, ENTREP2, EOMES, EPHA6, EPHX4, EPN3, EPSTI1, ERAP2, ERG, ERICH6, ERMAP, ERN2, ESPNL, ESR2, ESRRB, ETNPPL, ETV7, EVA1A, EVA1C, EYA1, EYA2, F11, F13A1, FAM13C, FAM162A, FAM167B, FAM185A, FAM209B, FAM229A, FAM3B, FAM53A, FAM78A, FAM81A, FBXL13, FBXL2, FBXO43, FCMR, FCRL5, FCSK, FGD2, FGF1, FGF18, FGF23, FGFBP1, FGFBP2, FHAD1, FHIP2B, FILIP1L, FKBP9, FLRT3, FN3K, FOS, FOXC1, FOXI2, FRMD3, FSD2, FSIP1, FXYD3, FZD10, G0S2, GABARAP, GABRB1, GABRB2, GABRE, GABRG1, GAD1, GAD2, GADD45B, GADD45G, GALNT9, GARIN2, GATA4, GATA5, GCGR, GCKR, GCNT4, GDF7, GDPD3, GFAP, GFRA1, GGACT, GGN, GHDC, GHR, GHRHR, GJA3, GJA8, GJB3, GJB5, GK5, GLB1L, GLI4, GLIPR1, GLIPR1L2, GLUD2, GMFG, GNG5B, GNG8, GNGT2, GNRH1, GP2, GPR146, GPR155, GPR156, GPR158, GPR20, GPR39, GPR6, GPR83, GPR85, GPRC5A, GPX2, GRAMD1C, GRAMD2A, GRAMD4, GREB1L, GREM1, GREM2, GRIK4, GRIN2B, GRIN3B, GRM3, GSG1L, GTF2H2C, H3-5, H3C4, HAP1, HAS1, HAS2, HAVCR2, HCK, HCN3, HEATR4, HEPN1, HERC3, HES4, HEY1, HFM1, HHIP, HIVEP3, HJV, HLA-DQB1, HMSD, HNRNPA1L2, HOXB1, HPCAL4, HPD, HRH3, HS3ST1, HS3ST6, HSD17B1, HSD17B7, HSF2BP, HSPB2, HSPB6, HUS1B, HYAL3, HYDIN, HYKK, HYPK, ICAM4, ICAM5, IDUA, IER5L, IFI30, IFI35, IFI44L, IFIH1, IGDCC4, IGF1, IGSF11, IGSF5, IKZF1, IL10RA, IL12RB2, IL17D, IL17RB, IL17RC, IL2RB, IL40, ILDR2, INCA1, INHA, INHBB, INKA1, INSL3, IQANK1, IQCC, IQCH, IRF4, IRF5, IRF9, IRS4, IRX1, ISL1, ISL2, ISLR, ITGAM, ITGB1BP2, ITPRID1, JAKMIP1, JAKMIP3, JAML, JHY, JUNB, KCNA1, KCNA5, KCNAB1, KCNAB2, KCNAB3, KCNH5, KCNJ10, KCNMB3, KCNQ1, KCNRG, KEL, KIAA0319, KIF12, KIF4B, KLK4, KLK5, KNG1, L3MBTL4, LAIR2, LAMB3, LANCL3, LBP, LCA5L, LCP1, LDLRAD4, LEAP2, LEF1, LGALS14, LGR6, LGSN, LHCGR, LHX9, LIF, LIPC, LIPG, LKAAEAR1, LMNTD2, LMO1, LMO2, LMOD3, LOX, LOXL4, LPXN, LRAT, LRIG3, LRP2BP, LRRC10B, LRRC17, LRRC27, LRRC3, LRRC32, LRRC3B, LRRC55, LRRC73, LRRIQ1, LRRK1, LRRN3, LRRN4, LRRTM2, LRTM1, LSMEM1, LURAP1L, LUZP2, LUZP4, LY75, LYL1, LYPD5, LYPD6B, MAF, MAGEA10, MAMLD1, MAP3K10, MAPK4, MARCHF1, MARCHF10, MARCHF11, MARCHF4, MATCAP2, MB, MBNL2, MCF2, MCHR1, MCOLN1, MCTS2, MDGA2, MDH1B, MEGF9, MEIS2, MESP1, MESP2, MFAP4, MFAP5, MFNG, MFSD6L, MIA2, MICAL2, MID2, MISFA, MISP3, MORN1, MORN3, MOV10L1, MOXD1, MROH8, MSC, MSRB3, MSS51, MST1, MSX1, MSX2, MT3, MTMR11, MTTP, MUC1, MUC4, MVP, MYEOV, MYL10, MYL5, MYO15B, MYO1G, MYPN, MYRFL, MYRIP, MYT1, NAA60, NALCN, NAXD, NCMAP, NCR3LG1, NDP, NDUFV2, NEK11, NEUROD2, NEXMIF, NFAM1, NFKBIA, NFKBIZ, NGB, NHLH1, NHSL2, NID2, NIPAL2, NKAIN2, NLRC5, NLRP11, NME2, NMUR1, NOS2, NOX4, NPAS2, NPFFR1, NPM2, NPNT, NPPC, NQO1, NR1I2, NR3C2, NR4A2, NR4A3, NRCAM, NRG2, NRG3, NRGN, NTN4, NTS, NUTM1, NXNL2, NXPH4, NYAP1, OAS3, ODAD2, OLFML2B, OLIG2, ONECUT1, OOEP, OPRK1, OPRL1, OPRM1, OR9Q1, OSCAR, OSMR, OTUD6A, OTUD7A, OTX1, OVGP1, OXT, P2RX2, PABPC1L2A, PADI1, PAG1, PAM16, PAPOLB, PAQR6, PARP3, PBLD, PC, PCDHA9, PCDHB10, PCDHB9, PCDHGB7, PCP4, PCSK2, PCSK4, PCSK6, PDE10A, PDE1B, PDE1C, PDE4D, PDE7B, PDE8B, PDHA2, PDIK1L, PDYN, PGAM2, PGK1, PHETA2, PI15, PIERCE2, PIK3CG, PILRA, PJVK, PKHD1, PKP1, PLA2G4A, PLA2G4D, PLA2R1, PLAC1, PLCE1, PLCXD3, PLEK2, PLEKHA7, PLEKHG1, PLPPR1, PLPPR4, PLSCR4, PLXNA2, PLXNA4, PLXNC1, PMAIP1, PNLIP, PNMA2, PNMA5, PNMT, PODNL1, POLN, POMZP3, POPDC1, POU4F1, PPFIA2, PPFIA4, PPIP5K1, PPP1R14C, PPP1R15A, PPP1R36, PPP1R3C, PPP1R3E, PPP1R3F, PRB3, PRDM16, PRELID3A, PRKCE, PRKG2, PRLR, PRM1, PRMT8, PROM2, PRPH, PRPH2, PRSS36, PSAT1, PSD4, PSTPIP1, PTGDS, PTGER3, PTGER4, PTGS2, PTH1R, PTH2, PTPRN2, PTX3, PXDC1, PYDC1, PYROXD1, QNG1, RAB24, RAB27B, RAB36, RAB9B, RAD51AP2, RAG1, RAI1, RALYL, RAMP3, RAPGEF3, RAPGEF4, RASAL1, RASGEF1B, RASSF9, RBFOX1, RBP4, RCSD1, REEP1, RENBP, RFTN2, RGS16, RGS7, RGS7BP, RHBDL1, RHBDL2, RIBC1, RIBC2, RIN1, RIN2, RIN3, RNASE9, RNASEL, RNF112, RNF212, RNF215, RNF227, RNF25, RNFT1, ROM1, RPL10L, RPL17, RPS6KA6, RSPH1, RSPH4A, RTBDN, RUSC2, RWDD3, S100A2, S100A3, S100B, SAMD14, SAMD15, SATB2, SAXO2, SAXO4, SBSPON, SCARA5, SCARF1, SCD5, SCHIP1, SCN11A, SCN1A, SCN3B, SCNN1B, SCNN1G, SCUBE1, SCUBE2, SCUBE3, SDR42E2, SDS, SEC14L2, SEC14L4, SEC14L6, SEC31B, SECTM1, SELENOW, SEMA3C, SEMA3E, SERHL2, SERPINB4, SERPINE1, SERTAD1, SERTM1, SERTM2, SFTPD, SGCD, SGMS2, SH3RF3, SH3TC2, SHBG, SHISA6, SHISA7, SIGLEC12, SKOR2, SLC12A1, SLC15A2, SLC16A14, SLC16A3, SLC16A4, SLC19A2, SLC1A2, SLC22A15, SLC25A41, SLC28A2, SLC31A2, SLC32A1, SLC35D3, SLC35G2, SLC35G3, SLC44A3, SLC44A5, SLC46A3, SLC4A4, SLC51A, SLC5A11, SLC5A12, SLC60A1, SLC6A11, SLC6A20, SLC7A5, SLC9A5, SLC9A9, SLC9B1, SLC9B2, SLCO1B1, SLITRK1, SMAD7, SMAD9, SMG8, SMKR1, SMOC1, SMOC2, SMPD3, SMPDL3A, SMPX, SNAI2, SNED1, SNX32, SORCS1, SORCS3, SOX21, SOX7, SP140, SP140L, SP5, SP6, SPACA9, SPAG17, SPARCL1, SPATA1, SPATA12, SPATA6L, SPEF1, SPEF2, SPIN2A, SPMIP4, SPNS1, SPOCD1, SPP1, SPRY4, SPTB, SPTBN4, SPX, SSC5D, SST, SSTR5, ST3GAL3, ST3GAL5, ST6GALNAC5, ST8SIA1, ST8SIA2, ST8SIA6, STC1, STK31, STK32B, STYK1, SUN3, SUSD2, SUSD4, SVOPL, SYCE1L, SYCE2, SYCP1, SYNDIG1L, SYNPO, SYT16, SYT9, SYTL5, TACR1, TACR3, TAF7L, TAFA2, TAGLN, TAGLN2, TAPBPL, TAS2R14, TAS2R30, TBC1D10A, TBC1D19, TBX1, TBX19, TBX6, TBXA2R, TBXAS1, TCIRG1, TDRD5, TEKT3, TENM2, TENM4, TEX11, TGFB2, TGM4, THBS3, TIGD4, TIGIT, TINCR, TIRAP, TLL2, TLR2, TM4SF18, TM6SF2, TMC1, TMC8, TMEM106A, TMEM117, TMEM132C, TMEM144, TMEM151A, TMEM17, TMEM171, TMEM175, TMEM176B, TMEM213, TMEM215, TMEM217, TMEM225B, TMEM229A, TMEM233, TMEM255B, TMEM266, TMEM40, TMEM44, TMEM61, TMEM79, TMEM86B, TMIE, TMPRSS15, TNFSF10, TNFSF13B, TNIP3, TNMD, TNNC1, TNNI1, TNNI3K, TNRC18, TNS1, TNS4, TOGARAM2, TONSL, TPPP, TPPP3, TRADD, TRAM1L1, TRAPPC3L, TREX1, TRH, TRIM3, TRIM58, TRPM1, TSGA10IP, TSKS, TSLP, TSNARE1, TSPAN11, TTC13, TTC21A, TTC22, TTC29, TTC9B, TVP23C, TYMP, TYROBP, UBE2QL1, UBE2V1, UBXN10, UFSP1, UNC13C, UPB1, UPK3A, USH1C, USH1G, USH2A, USP18, VASH1, VILL, VIM, VMAC, VPREB3, VSIG1, VSTM2A, VSTM2B, VSTM2L, VSTM4, VXN, WAS, WASHC1, WASHC2A, WDR31, WFDC1, WFIKKN1, WNK4, WNT2B, WNT3A, WNT4, XAB2, XDH, XIRP2, XKR4, XKR7, XYLB, YAF2, YJEFN3, ZBTB7C, ZC2HC1C, ZC3H11D, ZC3H12B, ZC3H12C, ZCCHC18, ZDHHC1, ZEB2, ZHX1-C8orf76, ZMYND15, ZNF112, ZNF132, ZNF169, ZNF18, ZNF20, ZNF230, ZNF233, ZNF235, ZNF287, ZNF324B, ZNF343, ZNF365, ZNF383, ZNF385B, ZNF396, ZNF439, ZNF441, ZNF442, ZNF460, ZNF469, ZNF503, ZNF547, ZNF560, ZNF564, ZNF565, ZNF596, ZNF624, ZNF665, ZNF713, ZNF717, ZNF774, ZNF79, ZNF805, ZNF823, ZNF835, ZNF843, ZNF852, ZNF862, ZSCAN1, ZSCAN20, ZSCAN23, ZSWIM5, ZXDA

Column: 41467_2021_23327_MOESM7_ESM.xlsx-contr_starv_het_starv-Gene_name
Caption: (BAF) and the Polybromo-associated BAF (PBAF) complexes, like SMARCA4 (BRG1), SMARCC1 (BAF155), or ACTL6A (BAF5**3**)  Supplementary Data 3
Genes (590): ACE, ACRBP, ACSM6, ACTL8, ADAM28, ADAMTS14, ADAMTS9, ADAMTSL5, ADARB2, ADGRL4, ADRB1, ADRB3, AGAP6, AGBL2, AHRR, AHSP, AIFM3, AIM2, ALKAL1, ALOX12B, ALOX5, ALOXE3, AMER3, AMH, AMY2B, ANKLE1, AOC2, APBA1, APBB1IP, APEX1, APLNR, APOE, APOLD1, ARHGDIG, ARL9, ARMC12, ARPIN, ARRDC3, ARSG, ART3, ASCL1, ASIC1, ASIC2, ASPG, ASPRV1, ATAD3C, ATP2B3, ATP5F1E, ATP6V1C2, AURKA, B4GALNT1, BCAS1, BCL2L10, BDKRB2, BMP6, BMP8B, BRICD5, C11orf86, C19orf67, C1QTNF1, C1QTNF2, C1orf167, C22orf23, C2CD4B, C2CD4D, C3orf70, C4orf51, CACNA1B, CACNA1C, CALCA, CALHM5, CAMK2B, CAPN13, CAPS, CARMIL3, CAT, CATSPER4, CATSPERB, CBLN3, CCDC175, CCDC183, CCDC62, CCDC81, CCNI2, CCSER1, CD101, CD38, CD3D, CD3G, CDC42EP3, CDH2, CDH22, CDH23, CDK14, CDK5R2, CDKL3, CDKN2A, CDNF, CFAP58, CFAP65, CFAP70, CHADL, CHODL, CIMAP1D, CIMIP2B, CLCF1, CLDN5, CLSTN2, CMPK2, COL24A1, COL28A1, COMP, COX7B, COXFA4, CPA6, CPLANE2, CPLX2, CPN1, CPO, CR1, CRABP2, CRACR2A, CSDC2, CSRP1, CSTF2, CT83, CUL4B, CYP26A1, CYP2A13, CYP2E1, DCAF4L1, DCLK3, DEGS2, DEPP1, DIO3, DISP2, DKC1, DLEU7, DNAI3, DNAI4, DND1, DOK3, DPEP1, DPEP3, DPYS, DQX1, DRC10, DSCAML1, DUOX1, DUSP6, DYNLT5, EBF3, EBI3, EBP, EDN3, EFCAB5, EGR2, ELMOD1, EME2, EMP1, EOLA1, EPHX4, EPSTI1, ERMAP, ERN2, ERVH48-1, ETV2, EXOC3L1, EZHIP, F5, FAM167A, FAM184B, FAM209B, FAM24B, FAM47E, FAM81A, FBXO24, FCER1G, FCGR2A, FGF1, FGF14, FGFBP1, FIBIN, FIGNL2, FOXA2, FOXC1, FOXL1, FREM1, FTSJ1, FUNDC2, FXYD3, FZD7, GABRR1, GALNT9, GATA2, GATA4, GCGR, GDA, GGN, GH2, GIPR, GJD2, GLIPR1, GLIPR1L2, GLUD2, GNB3, GNG8, GNGT2, GOLGA4, GREM2, GRIK3, GRM3, GSPT2, GUCY2C, H1-1, H2AC21, H3C4, HADHA, HBA1, HBE1, HCN1, HELLS, HEY1, HFE, HIVEP3, HJV, HMSD, HMX2, HOXB1, HPD, HS3ST1, HSBP1L1, HSF2BP, HSH2D, HSPA2, HTATSF1, HTR7, HYDIN, HYPK, IER5L, IFIH1, IFITM3, IGBP1, IL12RB2, IL17RC, IL18, IL1RAPL2, IL2RB, ILDR1, IQSEC2, IQSEC3, IRAK2, IRF4, ISL1, ISLR2, ITPR2, JARID2, JHY, JOSD2, KANK4, KAT2B, KCNMB3, KEL, KIAA1614, KIF4A, KLF1, KLF2, KLHL11, KLHL35, KLLN, LAIR1, LAMP2, LAMP5, LAS1L, LCA5L, LCP1, LDB3, LEAP2, LGALS1, LGALS9, LHCGR, LILRB5, LINGO3, LMO1, LMO2, LOXL4, LPAR4, LRGUK, LRRC32, LRRC4C, LRRC61, LTBR, LTF, LYG2, MAGEB1, MAGEB3, MAL, MAMDC4, MAMLD1, MARCHF4, MATN1, MCTS1, MDGA1, MDN1, MEGF11, MESP1, MID1, MINAR1, MISP, MISP3, MMEL1, MMP19, MOV10L1, MPPED1, MSN, MSX2, MT1G, MUC19, NALCN, NAP1L5, NAXD, NCF2, NDUFA1, NEK5, NEUROD2, NHLH1, NHLRC1, NHSL2, NKAP, NKAPL, NKX6-2, NLGN4X, NME2, NME4, NME5, NOG, NOS2, NOTO, NOX4, NOXO1, NPAS2, NPB, NPY5R, NR1I2, NR2F2, NR3C2, NR4A3, NRG2, NRGN, NTN5, NUPR2, NUTM1, OCSTAMP, OLIG1, OLIG2, OPRK1, OR2B6, OR2W3, OTX1, OXER1, P2RX7, PABPC1L2B, PAG1, PAM16, PAPOLB, PATE2, PATL2, PBDC1, PCDH19, PCDHA13, PCDHA2, PCDHB10, PCDHB15, PCDHGB6, PCDHGB7, PCP4, PDE10A, PDE1C, PDE8B, PDK4, PDZD11, PGK1, PGRMC1, PHACTR3, PKD2L1, PKIB, PKNOX2, PKP1, PLAC8, PLAC8L1, PMS2, POMZP3, PON1, POU4F1, PPIL6, PPP3CA, PRAF2, PRB3, PRDM16, PRELP, PRKCE, PRPH, PSMD5, PSTPIP1, PTGER3, PTH2, PTH2R, PTPRCAP, PTPRR, PUS7L, PYDC1, QNG1, RAD23A, RAD51AP2, RAVER1, RBM44, RBP4, RFX8, RGS11, RIBC2, RIN2, RND3, RNF113A, RNF227, RNF25, ROM1, RPA4, RPL10L, RPL14, RPL32, RPL5, RPS13, RPS5, RPS6KA6, RPSA2, RSPH4A, RTL8A, RTL8C, RYR3, S1PR1, SAMD15, SAXO2, SAXO4, SBSPON, SCHIP1, SCNN1B, SDR42E2, SDSL, SEC31B, SELL, SERHL2, SFTPD, SGCD, SGMS2, SH3RF3, SHC4, SHISA6, SLC28A2, SLC2A14, SLC32A1, SLC39A4, SLC40A1, SLC44A5, SLC5A11, SLC5A2, SLC60A1, SLC9A9, SLC9B1, SLCO2A1, SLIT3, SMKR1, SMOC2, SMPD3, SMPX, SMYD1, SNED1, SOX30, SOX7, SPACA9, SPARCL1, SPIN2A, SPINK1, SPRY4, SPX, SRGAP2C, SRSF4, STAB1, STAT4, STC1, STXBP5L, SULT1C4, SUN3, SV2B, SVOPL, SYNPR, SYT5, SYTL3, TACR1, TAPBPL, TAS2R14, TAS2R30, TBCCD1, TBXAS1, TFF3, TGFB3, THBD, THEM6, THY1, TIMD4, TMC1, TMEM100, TMEM114, TMEM176B, TMEM184A, TMEM191C, TMEM213, TMEM215, TMEM229A, TMEM233, TMEM255B, TMEM61, TMEM79, TMIGD2, TMOD1, TMSB15A, TNFRSF11B, TNFSF13B, TNMD, TNN, TNNI1, TNRC18, TNS1, TPPP, TPRX1, TRADD, TRAF1, TREX1, TRH, TRIM58, TRMT9B, TTC21A, TTC29, TTLL11, TTLL3, TYMP, TYROBP, U2AF1L4, UBA52, UBAP1L, UBE2V1, UBXN10, UFSP1, UNC13C, UNC5CL, UNC80, UNCX, VDR, VIM, VIT, VMA21, VSTM2A, VSTM2L, VSX2, WBP1, WBP11, WLS, WNT2B, WNT8B, XIRP2, ZAR1L, ZCCHC18, ZNF169, ZNF233, ZNF280D, ZNF322, ZNF385D, ZNF396, ZNF436, ZNF469, ZNF517, ZNF546, ZNF560, ZNF630, ZNF653, ZNF667, ZNF681, ZNF713, ZNF714, ZNF75D, ZNF805

Column: 41467_2021_23327_MOESM7_ESM.xlsx-contr_starv_mut_starv-Ensembl_Gen; 41467_2021_23327_MOESM7_ESM.xlsx-contr_starv_mut_starv-Gene_name
Caption: (BAF) and the Polybromo-associated BAF (PBAF) complexes, like SMARCA4 (BRG1), SMARCC1 (BAF155), or ACTL6A (BAF5**3**)  Supplementary Data 3
Genes (56): AMER1, APEX1, AR, ARHGEF9, AURKA, BMP4, BRWD3, C1GALT1C1, CAT, COX7B, CSRP1, CT83, CUL4B, DDR2, DUSP6, EBP, ECHDC3, FUNDC2, GNAS, H1-1, HMGN5, HTATSF1, IDS, IFITM3, IGBP1, IGFBP7, LAMP2, LAS1L, LDOC1, LEFTY2, LPAR4, LRRC61, LYNX1, MCTS1, NKAP, NSDHL, PARD6G, PDZD11, PGRMC1, PKIB, PLP2, PRAF2, PURA, SKIL, SLC2A14, SLITRK4, THEM6, TRDN, TRIM4, TYMS, XIAP, ZC4H2, ZNF385D, ZNF528, ZNF560, ZNF667

Column: 41467_2021_23327_MOESM7_ESM.xlsx-contr_DDR-mut_DDR-Gene_name
Caption: (BAF) and the Polybromo-associated BAF (PBAF) complexes, like SMARCA4 (BRG1), SMARCC1 (BAF155), or ACTL6A (BAF5**3**)  Supplementary Data 3
Genes (1048): AARSD1, ABCA8, ABCB1, ABCB7, ABHD12B, ABHD17A, ABLIM3, ACKR3, ACSL6, ACSM4, ACTA1, ACTC1, ACTG2, ACTN2, ACVRL1, ADAD2, ADAMTS13, ADAMTS5, ADCY6, ADGRB1, ADGRB3, ADGRE1, ADGRG1, ADGRG5, ADRA2A, ADRB1, AGAP6, AGBL2, AGMO, AHRR, AHSG, AICDA, AIFM3, AIM2, AKAP19, AKR1B15, ALDH1L1, ALG10, ALG10B, ALOX12B, ALOX15B, ALOX5, AMACR, AMBP, AMER2, AMH, AMN, AMZ1, ANGPT2, ANKMY1, ANKRD1, ANKRD31, ANKRD45, ANO2, ANO4, ANO9, ANOS1, ANP32B, APOL1, APOLD1, AQP11, AQP3, ARHGAP17, ARHGAP24, ARHGAP6, ARHGAP8, ARHGDIG, ARL9, ARMC12, ARMC2, ARMCX2, ARPIN, ARRDC4, ARSG, ART3, ARX, ASCL1, ASCL2, ASIC1, ASS1, ATAD3C, ATOH8, ATP10B, ATP12A, ATP1A4, B3GNT2, B3GNT3, B4GALNT1, BARX1, BARX2, BBS1, BBS9, BCL2, BDKRB2, BEST1, BMI1, BMP2, BMP4, BMP6, BRD4, BRICD5, BRWD3, BSND, BTN1A1, C10orf143, C11orf87, C12orf56, C12orf60, C16orf89, C17orf107, C19orf18, C1QTNF1, C1QTNF12, C1QTNF2, C1QTNF4, C1orf167, C22orf15, C2CD4B, C2CD4D, C2orf78, C2orf92, C4orf51, C5AR1, C6orf141, C6orf163, C7orf57, C8orf34, C8orf48, C9orf43, CA7, CACNA1B, CACNA1C, CACNA1D, CACNA1E, CALD1, CALHM3, CALHM5, CALML4, CAMK2B, CAPN13, CAPS, CAPS2, CARD6, CARMIL3, CAT, CATSPER4, CATSPERB, CBR1, CC2D1B, CCDC142, CCDC146, CCDC148, CCDC157, CCDC159, CCDC183, CCDC63, CCL25, CCN5, CCND1, CCND2, CCNI2, CCNP, CCR10, CD101, CD160, CD38, CD3D, CD3G, CD4, CD7, CD8A, CDC20B, CDH11, CDH15, CDH26, CDK20, CDKL3, CDKN1A, CDKN2A, CDX4, CELF3, CER1, CES3, CETN2, CFAP119, CFAP221, CFAP53, CFAP57, CFAP58, CFAP65, CFAP70, CFAP95, CFTR, CHADL, CHKB, CHRD, CHRNB4, CHST8, CIMAP1D, CKMT2, CLBA1, CLC, CLCF1, CLCNKB, CLDN6, CNEP1R1, CNKSR2, CNMD, CNTFR, CNTN2, CNTNAP1, COL12A1, COL16A1, COL17A1, COL1A1, COL28A1, COL6A1, COL8A1, CORO1A, CORO6, COX7B, CPNE4, CPNE5, CPO, CRABP1, CRACD, CRB1, CREB3L3, CREG2, CRPPA, CRYBB2, CRYZ, CSDC2, CSF1, CSH1, CST1, CSTA, CT83, CTF1, CTNNA3, CTSF, CUZD1, CXADR, CXCL2, CXorf58, CYP19A1, CYP26A1, CYP27B1, CYP2E1, CYS1, DCD, DCDC1, DCHS2, DCLK3, DEFB118, DEGS2, DIO2, DLGAP2, DLX2, DMD, DMRTB1, DNAI1, DNAI3, DNAI7, DNHD1, DOK3, DPYSL3, DRC10, DRC3, DSCAM, DSCAML1, DSP, DUOX1, DYDC1, DYRK3, EBF1, EBF2, EBI3, EBP, EBPL, ECHDC3, EDIL3, EDN1, EDN3, EDNRB, EFCAB7, EFR3B, EGR1, EGR2, EID3, EIF2AK4, ELAPOR1, ELAVL2, ELMOD1, EME2, EMX1, ENPEP, EOLA1, EPHX4, EPN3, EPSTI1, ERAP2, ERG, ERICH6, ERMAP, ERN2, ERVH48-1, ESAM, ESR2, ETNPPL, ETV2, ETV7, EVA1A, EYA1, F11, F13A1, FAM13C, FAM162A, FAM167B, FAM184B, FAM209B, FAM229A, FAM3B, FAM47E, FAM53A, FAM81A, FAT3, FBXL2, FCER1G, FCRL5, FGD2, FGF17, FGF9, FGFBP2, FHAD1, FHIP2B, FIGNL2, FLT1, FMN2, FMR1, FOXI2, FREM1, FRMD3, FSIP1, FURIN, FZD7, G0S2, GABRA3, GAL, GAP43, GARIN2, GATA4, GCNT4, GDF7, GDPD3, GFAP, GFRA1, GGACT, GGN, GHRHR, GIPR, GJA3, GJB5, GK5, GLI4, GLIPR1, GLIPR1L1, GLIPR1L2, GLIS1, GLUD2, GMFG, GNAS, GNG5B, GNG8, GNGT2, GPM6B, GPN3, GPR146, GPR155, GPR158, GPR176, GPR39, GPX2, GRAMD4, GREB1L, GRIN2B, GSG1L, GSTO1, GTF2H2C, GTPBP2, H2BC15, H3-5, HAS1, HBE1, HCFC2, HCK, HCN2, HCN3, HDHD5, HEBP2, HEPH, HEPN1, HES5, HHAT, HHEX, HHIP, HIVEP3, HJV, HMGN5, HMSD, HOXB1, HPD, HS3ST1, HS3ST3B1, HS3ST4, HS3ST5, HS3ST6, HSBP1L1, HSF2BP, HSH2D, HSPA5, HSPB8, HTATSF1, HUS1B, HUWE1, HYAL3, HYDIN, ICAM4, ICAM5, ID1, ID2, ID3, IDO1, IDUA, IFI30, IFI35, IFI44L, IFIH1, IFITM10, IFITM3, IGF2, IGFBP5, IGIP, IGSF11, IGSF5, IL12RB2, IL17D, IL17RB, IL18BP, IL1A, IL40, INCA1, INHA, INHBA, INSL3, IQCC, IQGAP2, IQSEC2, IQSEC3, IRF4, IRF5, IRF9, IRS4, ISCU, ISL1, ISLR, ISLR2, ITGAX, ITGB5, ITM2B, JAKMIP1, JAKMIP3, JHY, JPH2, JPH4, KAT7, KCNA1, KCNA5, KCNAB1, KCNAB3, KCNE1, KCNH5, KCNJ10, KCNJ6, KCNRG, KCTD16, KDR, KEL, KIAA0319, KIF4B, KLF2, KLK4, KLK5, KNG1, LAMP5, LAS1L, LASP1, LBP, LCA5L, LCP1, LDB3, LDHA, LDLRAD2, LDOC1, LEAP2, LEFTY1, LEFTY2, LGALS1, LGR6, LHCGR, LHX9, LINGO3, LIPG, LITAF, LKAAEAR1, LMNB1, LMNTD2, LMO1, LOX, LOXL4, LPO, LRFN2, LRGUK, LRIG3, LRP2BP, LRRC10B, LRRC17, LRRC32, LRRC3B, LRRC55, LRRC61, LRRC73, LRRC74B, LRRK1, LRRN3, LRRN4, LRRTM2, LSMEM1, LURAP1L, LUZP4, LYG2, LYL1, LYNX1, MAGEA10, MAGED2, MAMDC4, MAMLD1, MAP7, MARCHF1, MARCHF10, MARCHF4, MATCAP2, MBNL2, MCHR1, MCOLN1, MCTS2, MDGA1, MDH1B, MDN1, MEGF9, MEIS2, MESP2, MFAP5, MFNG, MGMT, MINDY4, MKI67, MORN1, MORN3, MOV10L1, MOXD1, MRO, MRPL39, MSC, MSN, MSRB3, MSS51, MSX2, MT1E, MT1G, MT1H, MT1HL1, MT1X, MTTP, MUC1, MUC16, MYEOV, MYL10, MYPN, MYRIP, NALCN, NAXD, NCMAP, NCR1, NCR3LG1, NDUFA1, NEK11, NEUROD2, NFAM1, NGB, NHLRC1, NHSL2, NIBAN3, NID2, NIPAL2, NKX2-5, NKX6-2, NLGN4X, NLRC5, NLRP11, NLRP7, NODAL, NOS2, NOX4, NPNT, NPPC, NR1I2, NR4A2, NR6A1, NRCAM, NRG2, NRN1, NSDHL, NSG1, NTS, NUTM1, NXPH4, OAZ1, ODAD1, ODAD2, OLFML3, OLIG2, OPCML, OPRL1, OPRM1, OSBPL10, OTUD6A, OTX1, OVGP1, P2RX2, P2RX7, P2RY2, P3H2, PADI1, PAG1, PBLD, PCDHA1, PCDHA11, PCDHA13, PCDHA9, PCDHB9, PCDHGB7, PCLAF, PCSK2, PCSK6, PCSK9, PDE10A, PDE1B, PDE1C, PDE4D, PDE6D, PDE7B, PDE8B, PDGFA, PDHA2, PDZD4, PEX5L, PGAM2, PGRMC1, PHETA2, PHEX, PI15, PIK3CG, PITX2, PKIB, PKP1, PLA2G4D, PLAC8L1, PLCE1, PLCXD3, PLEKHA7, PLK5, PLPPR4, PLPPR5, PLSCR4, PLXNA2, PMEPA1, PMFBP1, PNLIP, PNMA2, PNMA3, PNPO, PODNL1, POLN, POLR3G, POMZP3, POPDC1, PPFIA2, PPFIA4, PPIL6, PPP1R14C, PPP1R17, PPP1R36, PPP1R3B, PPP3CA, PRAC1, PRDM16, PRELID3A, PRELP, PRKCE, PRKD1, PRKG2, PRLR, PRM1, PRMT8, PRPH, PRR29, PRRT4, PRSS27, PRSS35, PSD4, PSTPIP1, PTCH2, PTGER3, PTGFR, PTGS2, PTH2, PTMA, PTPRH, PTPRN2, PTPRO, PTX3, PURA, PXDC1, PYDC1, PYGO1, PYROXD1, RAB38, RAD51AP2, RAF1, RAMP3, RASAL1, RASGEF1B, RASSF6, RBFOX1, RBM3, RBPMS2, REEP1, REST, RFLNB, RFTN2, RGS2, RGS4, RGS7, RGS7BP, RHBDL1, RHOB, RIN1, RLN1, RNASE9, RNASEK, RNF112, RNF128, RNF146, RNF187, RNF215, RNF227, RNFT1, ROM1, RPL17, RPL23A, RPRM, RPS6KA6, RRAGD, RUBCNL, RUNX1, RUSC2, RYBP, S100A2, S100A6, SAMD11, SAMD15, SAXO4, SAXO5, SBSPON, SCARA5, SCARF1, SCD5, SCHIP1, SCN1A, SCN3B, SCNN1D, SCUBE3, SDC4, SDCCAG8, SDR42E2, SDS, SEC14L2, SEC31B, SECTM1, SELENOI, SELL, SEMA3C, SEMA3E, SEPHS1, SERHL2, SERPINB9, SERPINE2, SERPINH1, SERTM1, SERTM2, SFTPD, SGCD, SH3BGRL, SH3RF3, SH3TC2, SHBG, SHE, SHISA5, SIGLEC12, SLA, SLC12A1, SLC15A2, SLC16A3, SLC19A2, SLC1A2, SLC22A15, SLC28A2, SLC35G2, SLC44A3, SLC44A5, SLC46A3, SLC4A4, SLC51A, SLC5A11, SLC5A12, SLC6A11, SLC6A20, SLC7A14, SLC7A5, SLC9A9, SLC9B1, SLITRK1, SLITRK4, SMC4, SMG8, SMOC1, SMPD3, SMPDL3A, SMPX, SNAI2, SNORC, SORCS1, SORCS3, SOX17, SOX21, SOX3, SP140, SP5, SPACA9, SPATA12, SPATA16, SPATA6L, SPDYC, SPEF2, SPIN2A, SPMIP4, SPNS1, SPP1, SRD5A3, SRRM2, SSTR5, ST8SIA1, STARD8, STC1, STK31, STMN2, STOM, SURF6, SUSD2, SVEP1, SVOPL, SYCE2, SYCP2, SYNDIG1L, SYNGR4, SYT1, SYT10, SYTL5, TAF7L, TAFA2, TAGLN, TAGLN2, TAPBPL, TAS2R14, TAS2R30, TBC1D23, TBCCD1, TBX1, TBXAS1, TDRD5, TENM2, TET1, TGM2, TGM4, THEM6, THOC2, THY1, TIMP4, TIPE3, TIRAP, TM4SF18, TM7SF3, TMC1, TMC8, TMEFF2, TMEM106A, TMEM114, TMEM117, TMEM132B, TMEM132C, TMEM171, TMEM175, TMEM176B, TMEM215, TMEM217, TMEM225B, TMEM229A, TMEM233, TMEM255B, TMEM266, TMEM31, TMEM40, TMEM47, TMEM61, TMEM79, TMEM86B, TMIE, TMOD1, TMPRSS15, TNFSF10, TNIP3, TNN, TNNI1, TNNI3K, TNRC18, TOP6BL, TP53I11, TPPP, TRADD, TRAF1, TRAM1L1, TRDN, TREX1, TRH, TRIM3, TRIM54, TRIM71, TRPM1, TSLP, TSPAN11, TSPEAR, TTC13, TTC21A, TTC22, TTC9B, TUBA3D, TUBB2A, TUBB2B, TUBB4B, TVP23C, TYMP, TYW3, U2AF1L4, UBE2V1, UBXN10, UCKL1, UCMA, UFSP1, ULBP1, UNC5B, UNC80, UNCX, USH2A, USP18, USP44, UTF1, VIM, VMA21, VMAC, VPREB3, VSTM2A, VSTM2B, VSTM2L, VSTM4, VXN, WASHC2A, WDR31, WFDC1, WFIKKN1, WLS, WNK4, WNT2B, WNT3A, XAB2, XKR4, YAF2, ZC2HC1C, ZCCHC18, ZDHHC1, ZDHHC22, ZMAT4, ZNF132, ZNF157, ZNF169, ZNF18, ZNF20, ZNF214, ZNF235, ZNF284, ZNF365, ZNF366, ZNF385B, ZNF395, ZNF433, ZNF439, ZNF441, ZNF469, ZNF503, ZNF517, ZNF546, ZNF560, ZNF564, ZNF565, ZNF596, ZNF653, ZNF665, ZNF713, ZNF717, ZNF774, ZNF79, ZNF852, ZNF90, ZSCAN1, ZSCAN20, ZSCAN23, ZSWIM5, ZXDA
